Paper: PMC3014990
Source: Rummagene, which extracts columns of genes from supplementary tables. Genes are given as human symbols even where the study used another organism, and not in the table's order.

Column: supp_djq470_jnci-JNCI-09-0781-s08.xls-Feuil1-Unnamed_1
Caption: Supplementary Data
Genes (66): ACAA1, AMT, AP1G2, APEH, ARHGEF16, B3GNT3, BSN, CMTM5, CPNE6, CYP4F11, CYP4F12, CYP4F2, CYP4F3, CYP4F8, DAG1, DHRS2, DHRS4, DLEC1, EFS, FCHO1, GAPDH, GMPPB, HNRNPA3, HOXA1, HOXA2, HOXA3, HOXA4, HOXA5, HOXB2, HOXB3, HOXB4, HOXB5, HOXD1, HOXD3, HOXD4, IFNGR1, IL20RA, IL22RA2, IL25, INSL3, IP6K1, JAK3, JPH4, MAP3K5, MAP7, MTX2, MYH6, MYH7, NGDN, NICN1, NRL, OR10H3, PEX7, PLCD1, PLCH2, PRKCZ, RHOA, RNF123, RPL18A, SKAP2, TCTA, THTPA, TNFAIP3, TNFRSF14, TPM4, VILL
